Paper: PMC11926175
Gene lists read by software from the paper's tables and supplementary files (Rummagene). Names were converted to human gene symbols, whatever the organism studied; row order is not kept.

Column: 41598_2025_93815_MOESM4_ESM.pdf-1-LARP1
Genes (8): ZFR, PDSS2, PAG1, C8orf34, PDCD1LG2, KMT2C, MKLN1, EXOC4
